Paper: PMC9213451
Gene lists read by software from the paper's tables and supplementary files (Rummagene). Names were converted to human gene symbols, whatever the organism studied; row order is not kept.

Column: 41389_2022_409_MOESM1_ESM.docx-1-Gene
Caption: was identified by the expression of GFP from the same bi-cistronic transcription unit (Table **S1**)  Supplementary material
Genes (8): GAPDH, PAX6, PMCH, POMC, POU5F1, RAX, SIX3, TBP
